Gene lists read by software from the paper's tables and supplementary files (Rummagene). Names were converted to human gene symbols, whatever the organism studied; row order is not kept.

Genes (7): PLG, MAP3K4, APOE, LPA, PCSK9, SLC22A3, LDLR
Column: 12944_2021_Article_1482.nxml--gene
Caption: Only one of the **2**  GWAS identified SNPs Associated with Lp(a) LevelSLC22A3–PLGLPAL2MAP3K4LPAAPOEPCSK9LDLR

Paper: PMC8170931
